Paper: PMC9520831
Gene lists read by software from the paper's tables and supplementary files (Rummagene). Names were converted to human gene symbols, whatever the organism studied; row order is not kept.

Column: 12885_2022_10115_MOESM2_ESM.xlsx-Sheet3-Unnamed_12
Caption: Additional file 2
Genes (192): PIGM, PIK3CD, PIM1, PIP4P1, PKN1, PLEKHF2, PLPP1, PMAIP1, POGZ, POLR1D, POM121C, POP7, PPDPF, PPIB, PPP1R10, PPP1R15A, PPP1R3B, PPP2R2A, PPP4R2, PPP4R3A, PPP6R1, PRAG1, PRDM4, PRDX4, PREPL, PRPF39, PRPF8, PRRC2A, PSMA6, PSMD7, PTBP1, PTGFR, PTP4A1, PUM1, RAB9A, RABGGTB, RARA, RBM15, RBM22, RBM23, RBM5, RDH11, REEP5, RETSAT, RHBDF1, RHEB, RINT1, RIT1, RLF, RNF11, RNF126, RNF169, RNF40, RPA1, RPL21, RPL26, RPL36A-HNRNPH2, RPL7, RPL9, RPN2, RPS10-NUDT3, RPS27, RPS3A, RRAGC, RSRC2, SAMHD1, SAP18, SARAF, SAT2, SAV1, SCAF8, SCD, SDCBP, SEC61A1, SEPHS2, SESN2, SETD1A, SETD2, SF3A2, SHOC2, SHROOM3, SIAH2, SIRT1, SLBP, SLC1A5, SLC25A25, SLC30A1, SLC33A1, SLC35B2, SLC39A6, SLC39A7, SLC3A2, SLC44A4, SLC45A3, SLC7A11, SMARCD2, SMIM15, SMNDC1, SNAI2, SNRPB, SOX4, SPAG5, SPIRE1, SPON2, SQSTM1, SRCAP, SREBF1, SRF, SRPRB, SRRT, SRSF1, SRSF3, SSR1, SSR3, ST3GAL1, STC2, STEAP1, STEAP2, STT3A, STX3, SUMO2, SURF4, TAF15, TAF1D, TAF5, TAPBP, TBX3, TCEAL9, TCOF1, TCP1, TFB2M, THAP1, THAP3, THOC6, TIMELESS, TLE1, TM9SF2, TMED9, TMSB4X, TMX2, TNFRSF12A, TNFRSF19, TOP2A, TPM1, TPM4, TPX2, TRAPPC1, TRIB3, TRPV6, TSC22D1, TUFT1, TXNDC5, UBALD1, UBAP1, UBC, UBE2B, UBE2C, UBE2M, UBE2Q1, UFL1, VDAC2, VMP1, VPS11, WDR1, WEE1, WSB1, XPO1, XPOT, YARS1, YOD1, YTHDF2, ZBTB10, ZBTB2, ZBTB21, ZC3H11A, ZC3H12A, ZFAND5, ZKSCAN1, ZNF205, ZNF274, ZNF282, ZNF317, ZNF441, ZNF460, ZNF598, ZNF628, ZNF639, ZNF703, ZNF92, ZRANB1, ZYX, ZZZ3

Column: 12885_2022_Article_10115.nxml--Pathway
Caption: significantly reduced the proliferation of C4–2 cells. Metformin exposure significantly altered the expression of **1**  Selected gene products regulated by metforminp53 SignalingSIAH-1GADD45aGADD45bGADD45gTHBS1Prostate CancerKLK2NKX3.1CDKN1A (p21)CDKN1B (p27)CCND1CREBBPPPAR SignalingUBCPPARGOther Cancer RelatedPARP1DUSP1JUNFASHES1MALAT1
Genes (12): CCND1, CREBBP, DUSP1, FAS, HES1, JUN, KLK2, NKX3-1, PARP1, PPARG, THBS1, UBC
